Paper: PMC5522075
Gene lists read by software from the paper's tables and supplementary files (Rummagene). Names were converted to human gene symbols, whatever the organism studied; row order is not kept.

Column: oncotarget-08-42398-s005.xlsx-ST6-A-Unnamed_1
Caption: separately (Supplementary Figure 6A). T-test analysis revealed a 232 probe sets signature (t-test, p<0.05, **Supplementary Table 6**)
Genes (65): EGR3 CSNK1D SLC39A8 SNX5 CEBPA MOB3A ANKRD33B USP36 SERPINB6 GBP2 RILPL2 PRMT2IP STX11 CD44 LATS2 NFKBID IDS SLC30A1 ARMH1 HBEGF ELL2 FTH1 PPP1R16B ACSL1 FOSL2 MYL12A RAB8B AGO2 DUSP2 LYN SH2B3 NDRG1 FOXK2 NR4A1 DENND1B SMAD3 RDH10 ADM PLP2 ADAM9 NR4A2 BCL3 IRAK2 B3GNT5 CD83 THBD TMEM64 TAMALIN MAP3K8 SLC7A5 GNA13 ITPRID2 TLE3 KLHL5 ARFGEF2 ABHD17C NR4A3 ALCAM ABCA1 TIMP1 POLB GALNT6 SLC35E1 BHLHE40 SKI

Column: oncotarget-08-42398-s005.xlsx-ST6-B-Unnamed_1
Caption: separately (Supplementary Figure 6A). T-test analysis revealed a 232 probe sets signature (t-test, p<0.05, **Supplementary Table 6**)
Genes (91): ZNF559 SEPHS1 REXO2 TOX3 CLMN MPPED2 CORO2B LAPTM4B MTX2 RIMS3 MRTFB TCERG1L LARS1 TBC1D32 ZNF667 TIPRL PHKB PTGDR PNPLA7 MYEF2 BCKDHB GPR155 SMAD1 ZC3HAV1L ADGRA3 RFX3 SLAIN1 NUDT11 DLG5 CACHD1 RIOX2 ARL10 ZNF507 PARD3 MME ZNF280D RAG2 ADAMTS15 HERC4 MYH10 POU2AF1 PCDH9 BEST3 EFCAB7 LRRC3B PKIA TAFA5 RASEF CHST7 FOXL1 ETNK1 TTC14 DIAPH2 FLNB CDC42BPB SOX11 ICE2 PIBF1 TBC1D4 LSS CWC27 LGR5 TIA1 EVC KAZN TPD52 PHACTR3 BEND4 ID4 BEND7 SH3YL1 C14orf132 GJC1 PHF14 DUSP26 LNX1 PDGFRA RAG1 FNBP1L PTPRS PHYH ARHGAP32 LMBRD2 BCL11A CLTC SCFD2 NAV1 GNG11 RGMB CFAP97 CDC42BPA

Column: oncotarget-08-42398-s002.xlsx-ST2-A-Unnamed_1
Caption: gene lists of 1323 probe sets differently expressed compared to the remaining B-other patients (**Supplementary Table 2**)
Genes (89): GLDC FST RARA SMAD1 PDGFRA TNFSF4 SERAC1 CLEC12B AGAP1 TMCC3 MYLIP CALN1 PPARD MOB1B PTPRM SPTBN1 PRXL2C RTL6 ESAM NR4A3 CCNJL CXXC5 ATP9A CABLES1 ITGA6 SAMSN1 KCNQ5 NSMCE1 STAP1 CCNJ NOL4L PCDH17 LHFPL2 CHST2 HHIP ZBTB8A HS3ST3B1 SALL4 LRRC2 PHYH GATA3 NFIL3 ZBTB46 RGS1 ATF3 GPR155 MTHFD2L PABPC4L B3GNT7 ITM2A MPPED2 TTC28 MCAM TACC2 ANGPT2 C1orf226 COBLL1 EFHC2 GFOD1 MAST4 WT1 CHST7 C21orf91 VLDLR PAM BTNL9 TOX3 EMILIN2 CD34 SOX7 STARD13 CLEC12A QSOX2 LDLRAD3 HIP1 TMEM181 VASH2 ADAMTS9 LRRC8B IFI44 PRXL2A PCDH9 CAPN3 ALCAM ABCG1 CREG1 MEX3B HEY2 RGS16

Column: oncotarget-08-42398-s002.xlsx-ST2-B-Unnamed_1
Caption: gene lists of 1323 probe sets differently expressed compared to the remaining B-other patients (**Supplementary Table 2**)
Genes (83): MS4A1 MGAT4A IRAG2 CMTM8 GPR18 ITPRIPL2 TMED6 RCAN1 BMP2 MME P4HA2 DIPK1C PROM1 EPHA7 NEGR1 PLD1 EIF4E3 PHLDB2 CCN2 C1QTNF4 SLC35E3 STK39 GSDME TMC8 SFXN1 CYTL1 CHST15 SEMA6A ADD3 CD99 MTUS2 PLEKHA5 LEF1 SERPINB9 HOPX SLC16A14 ADGRG1 NEURL1B LST1 BMP2K P2RY8 S100Z CDK14 SGCE TSPAN7 CYB5R2 IRX2 CMTM2 ITPR1 GPR160 NCF2 TJP2 MDM2 TIAM2 STIM2 PTP4A3 PON2 KCTD12 PECAM1 FHL1 TIAM1 IFNLR1 CLEC4A TBC1D9 HS6ST2 GSN CD200 P2RY14 ELK3 PLVAP DENND3 FAM3C GNG2 CCDC81 ARMH1 RAB27A KHDRBS3 NT5E CHN2 CAMK2D ECM1 LGMN RIPOR2
